Paper: PMC9110509
Gene lists read by software from the paper's tables and supplementary files (Rummagene). Names were converted to human gene symbols, whatever the organism studied; row order is not kept.

Column: 109_2021_Article_2165.nxml--Nearby_gene
Caption: pleiotropic susceptibility SNPs (ccFDR < 0.05) associated with both LS BMD and BW (rs34955778, rs19854**2**)  Pleiotropic SNPs for both LS BMD and BWCCDC170ESR1NTAN1PDXDC1CACNA1GJAG1FAT1P1
Genes (6): CACNA1G CCDC170 ESR1 JAG1 NTAN1 PDXDC1
